Paper: PMC12696002
Gene lists read by software from the paper's tables and supplementary files (Rummagene). Names were converted to human gene symbols, whatever the organism studied; row order is not kept.

Column: 41467_2025_65979_MOESM5_ESM.xlsx-Sheet1-Targeted_gene
Genes (46): BAG6, CEBPA, CIPC, CLEC4G, CSDE1, DOHH, DYNLL1, EHMT1, EHMT2, EIF2A, EIF3D, ELAVL1, EMC3, EMC6, EP300, FBXO28, FOXA1, FOXA2, G3BP1, G3BP2, GDF2, GOLGA7, HNF1A, MAGT1, MXRA8, MYO19, NPC1, PCBD1, PIAS4, PNMA8A, POFUT2, PRKRA, PTBP2, RND2, SEL1L, SENP1, SEPTIN6, SSR2, STAU2, STT3A, STT3B, TXN2, UBE2G2, USP7, ZDHHC23, ZFP36L2

Column: 41467_2025_65979_MOESM8_ESM.xlsx-Fig2c-EMC6
Genes (197): AAAS, ACACA, ACSL4, ADHFE1, ADM5, ADNP2, AGMAT, ALDH1A2, ALDH3B1, ALG3, AMFR, APLN, ARHGEF18, ARL6IP4, ASAH1, ASCC3, ATL2, ATP6V1B2, AUP1, BACH1, BAG4, BCAR1, BDKRB1, BMAL2, C16orf90, C5orf22, CACNB3, CAV2, CCK, CCR8, CD44, CDC42, CDX2, CEP85L, CFAP126, CISD1, CLEC9A, COMMD7, COX6C, CRYM, CTAG1B, CXCL6, DERL1, DHX9, DIPK1C, DNAJC25, DOHH, EGFLAM, EGR4, EIF2A, EIF3D, EMC1, EMC2, EMC3, EMC4, EMC7, EMC8, EPAS1, EXOSC10, F5, FAM174C, FITM2, FLRT1, FNTB, G3BP1, GARIN5A, GAST, GATAD1, GBP2, GCFC2, GCKR, GDE1, GNA11, GOLGA8H, GPR148, GYG1, H3C13, HAT1, HECA, HLA-DMA, HMOX1, HROB, HSD17B12, IER5L, IL10, INHA, IRF1, IRX6, KCNIP1, KCNJ5, KHDRBS1, KLHL27, LONP1, LRATD2, LRRC37A3, LRRTM1, MAGEF1, MAGT1, MAJIN, MBD3L4, MINDY2, MMGT1, MRPL57, MTA2, MYH2, MYO19, NAA50, NACC2, NAT8, NLRP8, NNAT, NPBWR2, NRIP1, NUP85, NUTF2, OR5A1, OST4, OSTC, PIAS4, PKMYT1, PLD5, PLEKHG7, PNOC, PODN, POLR3H, PPIG, PPP2R2A, PRKAA2, PRKCH, PRKRA, PRPF8, PSRC1, PTBP2, PTPRA, RBMY1F, RCBTB1, RCC1L, RFNG, RHOU, RPAP2, RPL14, RPL19, RPP21, RPS2, RRBP1, RTBDN, RUVBL1, SAE1, SBSN, SDK2, SEL1L, SENP1, SHQ1, SLC12A1, SLC25A28, SLC2A3, SLC35D3, SLF1, SMN2, SNAP47, SOD1, SSR1, SSR2, SSR3, STAU2, STT3A, STT3B, SUMO4, SYVN1, TARS3, TBP, TBX6, TCP1, TIMELESS, TMEM121B, TMEM151A, TMEM182, TMEM41B, TOPBP1, TPMT, TREX2, TTC24, TUBB, TUBGCP2, TULP4, TXN2, UBA2, UBE2G2, UBE2J1, UGT2A3, USP48, UTP3, VARS1, ZBTB32, ZDHHC23, ZFP36L1, ZFP36L2

Column: 41467_2025_65979_MOESM8_ESM.xlsx-Fig2e-Unnamed_0
Genes (16): DOHH, EIF2A, EIF3D, EMC6, G3BP1, MYO19, PIAS4, PRKRA, PTBP2, SEL1L, SENP1, STAU2, TXN2, UBE2G2, ZDHHC23, ZFP36L2

Column: 41467_2025_65979_MOESM8_ESM.xlsx-Fig2g-Unnamed_0
Genes (9): DOHH, ELAVL1, EMC6, PIAS4, PRKRA, SEL1L, SENP1, UBE2G2, ZFP36L2
